Source: Rummagene, which extracts columns of genes from supplementary tables. Genes are given as human symbols even where the study used another organism, and not in the table's order.

Genes (16): CDC37 CD27 CD8A PDGFA ALPL GNAO1 EIF4EBP1 MAP2K1 COL18A1 E2F5 MYOG STAT1 DFFA CHGA PARP1 TFDP2
Column: rado-48-03-257.nxml--Gene_name
Caption: in normal tissue and in glial tumours. All of these data are summarised in **Table 2**  Identification of the 16 proteins that correlate with longer survival of patients with GBMDFFAMAP2K1E2F5PARP1MYOGCD8AGNAO1CD27CDC37TFDP2STAT1EIF4EBP1PDGFAALPLCOL18A1CHGA

Paper: PMC4110082
